Paper: PMC9969113
Source: Rummagene, which extracts columns of genes from supplementary tables. Genes are given as human symbols even where the study used another organism, and not in the table's order.

Column: Table4.xlsx-Mutations_Lit_Review-Gene
Caption: Click here for additional data file
Genes (27): AKT2 ARID1A ARID1B BRAF BRCA1 BRCA2 CCNE1 CDK12 CDKN2A CTNNB1 ERBB2 KMT2B KMT2D KRAS MET MYC NF1 NRAS PIK3CA PIK3R1 PIK3R2 PTEN RB1 RNF43 SMARCA4 TP53 ZNF217
